Paper: PMC10867800
Source: Rummagene, which extracts columns of genes from supplementary tables. Genes are given as human symbols even where the study used another organism, and not in the table's order.

Column: ac3c05426_si_001.pdf-2-concentration
Genes (6): C2, C3, C4A, C5, C6, C7
